Paper: PMC6086334
Gene lists read by software from the paper's tables and supplementary files (Rummagene). Names were converted to human gene symbols, whatever the organism studied; row order is not kept.

Column: NIHMS77609-supplement-Supplementary_Table_S3.xlsx-Cancer_Cell_Fractions-Ensembl
Caption: subclones could be seen from sequencing 36 topographically distinct samples from 12 different patients (**Supplementary Table S3**)
Genes (991): A2M AARS2 ABHD17A ABI1 ACAA1 ACACB ACRBP ACSF3 ACSM3 ACSM5 ACVR1 ADAR ADCY1 ADGRA1 ADGRB3 ADGRE2 ADGRF5 ADGRG4 ADGRL4 ADRB3 ADSL AFF1 AGAP1 AGAP2 AGAP3 AHI1 AHSA1 AK2 AK9 AKIRIN1 ALDH7A1 ALG10 ALK ALMS1 ALPG AMOT ANGPTL3 ANK2 ANKLE2 ANKMY1 ANO10 ANO2 ANO6 AOX1 AP1B1 AP3S1 AP4E1 AP4S1 APC APC2 APEH APEX2 APLF APLP2 APOBEC3H AQP12A AQP7 AR ARFGEF2 ARID1B ARID2 ARL16 ARMCX4 ARNT ARSD ARSF ASAP3 ASB16 ASCC2 ASXL1 ATAD1 ATAD2 ATAD3A ATF5 ATG12 ATIC ATOH1 ATXN1 ATXN1L AVPR2 AXL BACH1 BAG6 BAIAP2 BANP BAZ1B BBS7 BCAS2 BCHE BCL11B BCL2A1 BCL2L11 BCLAF1 BCOR BDP1 BMP1 BMX BOD1L1 BRAF BRCA2 BRD8 BTBD6 BTBD8 BTNL2 BZW1 C1QB C1QTNF9B C1R C6 C7 CACFD1 CALB2 CAMTA2 CAPN10 CAPRIN2 CARD14 CARMIL3 CATSPER1 CBX4 CCAR1 CCHCR1 CCNJ CCNP CCNY CD180 CD1E CD200 CDC27 CDC42BPB CDC42EP1 CDC7 CDCA5 CDCA7 CDH12 CDH13 CDH22 CDH26 CDHR2 CDK11A CDKN1C CDKN2C CELSR1 CENPB CENPC CENPE CENPF CENPL CEP128 CEP164 CEP170 CEP295 CEP89 CES1 CFHR3 CFHR5 CGREF1 CHAF1A CHD8 CHD9 CHIA CHIT1 CHML CHMP7 CHN1 CHRNB1 CHST5 CIMAP1D CIP2A CKAP2L CLDN11 CLEC4C CLEC4M CNGA1 CNOT2 CNOT9 CNPY4 CNTN5 COBL COL11A1 COL13A1 COL15A1 COL16A1 COL18A1 COL19A1 COL2A1 COL4A5 COL4A6 COL6A3 COL7A1 COLGALT2 COP1 COPS7B CPAMD8 CPD CPED1 CPLX2 CR1 CRAMP1 CRIP2 CRNKL1 CROCC CRYGD CSDC2 CSGALNACT2 CSH2 CSK CSPP1 CST2 CUL5 CUL9 CUX1 CXCR1 CYB561D1 CYB5D1 DAB2IP DAGLA DAW1 DAZAP1 DCAF12 DCAF13 DCAF15 DCAF5 DCHS1 DCHS2 DCLK2 DCSTAMP DDHD1 DDX11 DEAF1 DEPDC5 DGCR2 DGKA DGKH DGKI DHDDS DHRS7 DHX29 DIABLO DIP2A DISP1 DLL3 DLX3 DMD DMXL1 DNAH1 DNAH12 DNAH5 DNAH7 DNAJC14 DNAJC2 DNMT3A DOCK1 DOCK9 DOT1L DRC5 DRD5 DSG1 DSPP DTNA DTNBP1 DTX1 DTX2 DUOXA1 E2F3 E4F1 EBF2 EDC3 EEA1 EGR1 EI24 EIF3A EIF3G EIF4E EIF4ENIF1 ELFN1 ELL ELMO2 ELOVL2 EME2 EMILIN1 EML4 EMP3 ENAH EPB41L2 EPG5 EPHA1 EPHA10 EPHA2 ERC1 ESM1 ESPN ESX1 ESYT3 ETV5 EVI5 EVPLL EYS F5 FANCD2 FARSA FBLN7 FBN1 FBN2 FBXO30 FBXO31 FBXO47 FEM1B FFAR2 FIGN FIP1L1 FKBP7 FLI1 FLT1 FMN1 FMN2 FOLH1 FOXA2 FOXB2 FOXC1 FOXD3 FOXD4 FRK FRMD7 FRY FSCB FUT3 FYB1 FZD9 GABBR2 GABRG1 GALC GALNT11 GAPVD1 GAS2L1 GAS6 GATAD2A GFI1 GGPS1 GK5 GLDC GLI3 GLIS3 GLOD5 GMEB1 GMPR2 GNAQ GNAS GNGT1 GNMT GOLPH3L GOSR1 GOT1 GPBAR1 GPR149 GRB7 GREB1 GRIA2 GRID1 GRIK3 GRIN3B GRK4 GSDMD GSE1 GTF2A1 GTF3C5 GTSE1 GXYLT1 H3-3A H6PD HABP4 HAUS2 HBG1 HCAR2 HCAR3 HCN1 HDAC4 HDGFL2 HERC1 HERC2 HHATL HINFP HIP1R HK2 HKDC1 HMGB2 HMGN5 HMMR HNRNPCL1 HNRNPUL1 HOXB6 HOXB9 HRC HS3ST3A1 HS3ST4 HSD11B1L HSPA14 HTRA4 HTT HYDIN HYKK ICAM5 ICE2 IDUA IFT80 IGBP1 IGFALS IL15RA IL1A IL1RAP ING3 INTS10 INTS4 INTS8 IPO8 IQGAP1 IQUB IRAK1 IRF9 ITGA7 ITGAD ITGAV ITIH6 ITPA ITSN1 IVL IWS1 JAK2 JAKMIP1 JMJD1C JPH4 KANK3 KAT6B KBTBD4 KCNAB2 KCNB1 KCND2 KCNE5 KCNH3 KCNH6 KCNJ12 KCNJ16 KCNJ9 KCNK12 KCNK16 KCNN2 KCNN3 KCNS1 KHDC4 KHDRBS1 KIAA1614 KIF1B KIF21A KIF25 KIF4A KIR3DL1 KIT KLB KLHDC4 KLHL4 KLHL42 KLRC1 KLRC2 KLRF1 KMO KMT2C KMT2D KPTN KRABD1 KRT10 KRT24 KRT37 KRT39 KRT6B KRT8 KYAT1 L3MBTL3 LACTBL1 LAMB4 LAMC2 LAMC3 LANCL3 LAS1L LCE1D LDB3 LDHA LEPR LGALS8 LHCGR LINGO2 LIPE LIPT2 LMNA LMOD2 LORICRIN LPA LPGAT1 LRIT2 LRP1B LRP4 LRRC37A3 LRRC4B LRRC4C LRRC7 LRRC70 LSM12 LTBP2 LYZL2 LZTR1 MACROD1 MADCAM1 MAGI3 MAN2A2 MANEA MAP1S MAP2K3 MAP9 MAPRE1 MARF1 MARS1 MAST3 MAT1A MATR3 MAU2 MAX MCAM MCC MDK MDN1 MECOM MED12 MED12L MED15 MED18 MED8 MED9 MEFV MESP1 MEST METTL5 MFN1 MGAM MGAT5 MGME1 MGST3 MICAL2 MICAL3 MIP MKI67 MKNK1 MMP21 MMP24 MN1 MON2 MPHOSPH9 MPP4 MRC2 MRGPRD MRGPRX3 MRPS24 MRPS25 MRTFB MSS51 MT1M MTMR14 MTO1 MTSS1 MUCL3 MYBL2 MYBPC1 MYO15A MYO1A MYO1E MYO1F MYO3A MYO9B MYSM1 NAB2 NABP1 NAGS NANOGNB NCAM1 NCOR1 NDST4 NDUFAF1 NDUFS8 NEB NEDD4 NEFH NEFM NEK4 NEURL1 NEXN NF1 NFATC2 NIPSNAP3B NIT2 NLE1 NMNAT1 NOC2L NOP2 NOTCH1 NOTCH2 NOTCH3 NPEPPS NPHP3 NPIPB5 NR2C2 NR4A1 NRAP NSD3 NSUN2 NUCLEOLIN NUP210 NXPE1 NXPE4 OAS1 OBP2B OBSCN OCSTAMP ODAD2 OLFML2A OTOG OTOP1 OTUD7A OVGP1 P2RY4 P3H1 PABPC1 PACSIN3 PADI4 PAK2 PANK3 PANK4 PAPSS2 PARP15 PARVA PBX2 PCDH15 PCDH8 PCDHA12 PCDHA8 PCDHB10 PCDHB12 PCDHB13 PCDHGA7 PCMTD1 PCSK5 PCSK7 PDCD11 PDE11A PDE4DIP PDE6C PDGFRA PDIA3 PDLIM3 PELP1 PFN4 PHAX PHF20L1 PHLDA1 PHLDB3 PIGR PIK3C2A PIK3CA PIK3R1 PKNOX2 PLA1A PLCB1 PLEC PLIN4 PLXNA1 PLXNB1 PLXNC1 POLK POLR2A POLR2M POLR3B POLRMT POM121 POMZP3 POU2F1 POU2F2 POU4F1 PPFIA4 PPIAL4G PPL PPM1D PPP1R15A PPP1R18 PPP2R2A PRAM1 PRB2 PRB4 PRDM9 PREP PRG4 PRKRA PRLR PRPF40A PRR14L PRR7 PRSS1 PRSS3 PRX PSD PSG11 PSMC4 PSMD13 PSME2 PSPH PSTPIP1 PTBP3 PTCH2 PTEN PTMA PTOV1 PTPN3 PTPRD PTPRF PTPRS PUM3 QRICH2 RABGAP1 RABL2A RAD21 RALA RALBP1 RALGAPB RALGDS RALGPS1 RANBP6 RAPGEF6 RAVER1 RBFOX3 RBM11 RBM14 RBM27 RBM33 RBMXL1 RBMXL2 RBMXL3 RBPJL RC3H1 REEP5 RELN REXO1 RFX4 RFX7 RGMA RGPD5 RGR RHBDD3 RHBDL1 RHPN2 RIF1 RIMS2 RIN2 RIT2 RMI2 RNF128 RNF145 ROBO2 ROPN1 RPA2 RPA4 RPGR RPLP0 RPS15A RPS6KA6 RPTN RRAGC RRBP1 RRP9 RTL1 RYK S1PR1 SALL4 SASH3 SATL1 SBDS SCARA3 SCARF2 SCNN1B SCYL2 SDHA SEC14L3 SEC16B SEC31A SEC63 SELENOI SERPINA3 SETBP1 SETD1B SETD5 SFMBT1 SFT2D3 SFTPA1 SGK2 SGMS2 SH3BP5 SH3GL3 SHANK3 SHISA9 SHKBP1 SIRPA SIRPB1 SIX5 SKA3 SKOR1 SLFN12L SLTM SMARCA1 SMARCA2 SMARCB1 SMG5 SMG9 SMPD3 SMR3B SNED1 SNRPG SNTG2 SON SORBS2 SOX8 SOX9 SPATA21 SPATA22 SPDYE1 SPEN SPTBN4 SPTBN5 SRA1 SRCAP SREK1IP1 SRPRA SRRM5 SS18L1 SSC5D SSR3 ST6GAL2 ST6GALNAC6 STAG3 STARD13 STAU2 STK32B STX2 STXBP1 STYXL2 SUN1 SUN5 SUSD2 SVEP1 SVIL SYNE2 SYNGR2 SYTL2 TAAR2 TADA2B TAF1 TAF1C TAF9B TAX1BP1 TBL2 TBX3 TBXA2R TCF20 TCF25 TCF4 TCHH TCIRG1 TDG TEKT4 TEP1 TEX14 TFAP2E TGS1 THAP11 TIAM1 TIE1 TIPE1 TIPIN TIPRL TLK2 TLL2 TMLHE TMTC1 TMX3 TNFAIP3 TNN TNRC6B TNS1 TNS2 TNS4 TNXB TOE1 TOP2B TP53 TPO TPRX1 TPSD1 TPT1 TPTE2 TRAK2 TRANK1 TRAPPC11 TRHDE TRIOBP TRMT44 TRO TRPC5 TRPM1 TRPM6 TRPM7 TRRAP TSC2 TSHZ1 TSKU TSPAN33 TSSK1B TTBK1 TTLL8 TUBA1B TUBA3E TXNDC2 UBA3 UBE3A UBN1 UBR2 UBR5 UBTF UGDH UGT2B17 UGT3A1 ULBP2 UNC119B UNC79 UNC80 UPF3A USH1G USH2A UTP20 UXT VAX1 VEGFB VEZF1 VIM VNN1 VPS13D VPS16 VPS9D1 VSX2 VWA5A VWA5B1 WDFY4 WDR35 WDR86 WFS1 WIPF1 WNK2 WNT11 XPO5 YIF1B YY1 ZC2HC1B ZC3H12C ZCCHC12 ZCCHC4 ZDBF2 ZDHHC11 ZDHHC2 ZDHHC9 ZFP14 ZFP2 ZFP28 ZFP3 ZFP30 ZFP69B ZFPM1 ZFTRAF1 ZFYVE28 ZIK1 ZKSCAN2 ZMIZ2 ZMYM3 ZSCAN18 ZSCAN25 ZSCAN30 ZSCAN5B ZSWIM4 ZSWIM5 ZW10

Column: NIHMS77609-supplement-Supplementary_Table_S3.xlsx-Cancer_Cell_Fractions-Symbol
Caption: subclones could be seen from sequencing 36 topographically distinct samples from 12 different patients (**Supplementary Table S3**)
Genes (999): A2M AARS2 ABHD17A ABI1 ACAA1 ACACB ACRBP ACSF3 ACSM3 ACSM5 ACVR1 ADAR ADCY1 ADGRA1 ADGRB3 ADGRE2 ADGRF5 ADGRG4 ADGRL4 ADRB3 ADSL AFF1 AGAP1 AGAP2 AGAP3 AHI1 AHSA1 AK2 AK9 AKIRIN1 ALDH7A1 ALG10 ALK ALMS1 ALPG AMOT ANGPTL3 ANK2 ANKLE2 ANKMY1 ANO10 ANO2 ANO6 AOX1 AP1B1 AP3S1 AP4E1 AP4S1 APC APC2 APEH APEX2 APLF APLP2 APOBEC3H AQP12A AQP7 AR ARFGEF2 ARID1B ARID2 ARL16 ARMCX4 ARNT ARSD ARSF ASAP3 ASB16 ASCC2 ASXL1 ATAD1 ATAD2 ATAD3A ATF5 ATG12 ATIC ATOH1 ATXN1 ATXN1L AVPR2 AXL BACH1 BAG6 BAIAP2 BANP BAZ1B BBS7 BCAS2 BCHE BCL11B BCL2A1 BCL2L11 BCLAF1 BCOR BDP1 BMP1 BMX BOD1L1 BRAF BRCA2 BRD8 BTBD6 BTBD8 BTNL2 BZW1 C1QB C1QTNF9B C1R C6 C7 CACFD1 CALB2 CAMTA2 CAPN10 CAPRIN2 CARD14 CARMIL3 CATSPER1 CBX4 CCAR1 CCHCR1 CCL14 CCNJ CCNP CCNY CD180 CD1E CD200 CDC27 CDC42BPB CDC42EP1 CDC7 CDCA5 CDCA7 CDH12 CDH13 CDH22 CDH26 CDHR2 CDK11A CDKN1C CDKN2C CELSR1 CENPB CENPC CENPE CENPF CENPL CEP128 CEP164 CEP170 CEP295 CEP89 CES1 CFHR3 CFHR5 CGREF1 CHAF1A CHD8 CHD9 CHIA CHIT1 CHML CHMP7 CHN1 CHRNB1 CHST5 CHTF8 CIMAP1D CIP2A CKAP2L CLDN11 CLEC4C CLEC4M CNGA1 CNOT2 CNOT9 CNPY4 CNTN5 COBL COL11A1 COL13A1 COL15A1 COL16A1 COL18A1 COL19A1 COL2A1 COL4A5 COL4A6 COL6A3 COL7A1 COLGALT2 COP1 COPS7B CPAMD8 CPD CPED1 CPLX2 CR1 CRAMP1 CRIP2 CRNKL1 CROCC CRYGD CSDC2 CSGALNACT2 CSH2 CSK CSPP1 CST2 CUL5 CUL9 CUX1 CXCR1 CYB561D1 CYB5D1 DAB2IP DAGLA DAW1 DAZAP1 DCAF12 DCAF13 DCAF15 DCAF5 DCHS1 DCHS2 DCLK2 DCSTAMP DDHD1 DDX11 DEAF1 DEPDC5 DGCR2 DGKA DGKH DGKI DHDDS DHRS7 DHX29 DIABLO DIP2A DISP1 DLL3 DLX3 DMD DMXL1 DNAH1 DNAH12 DNAH5 DNAH7 DNAJC14 DNAJC2 DNMT3A DOCK1 DOCK9 DOT1L DRC5 DRD5 DSG1 DSPP DTNA DTNBP1 DTX1 DTX2 DUOXA1 E2F3 E4F1 EBF2 EDC3 EEA1 EGR1 EI24 EIF3A EIF3G EIF4E EIF4ENIF1 ELFN1 ELL ELMO2 ELOVL2 EME2 EMILIN1 EML4 EMP3 ENAH EPB41L2 EPG5 EPHA1 EPHA10 EPHA2 EPPK1 ERC1 ESM1 ESPN ESX1 ESYT3 ETV5 EVI5 EVPLL EYS F5 FANCD2 FARSA FBLN7 FBN1 FBN2 FBXO30 FBXO31 FBXO47 FEM1B FFAR2 FIGN FIP1L1 FKBP7 FLI1 FLT1 FMN1 FMN2 FOLH1 FOXA2 FOXB2 FOXC1 FOXD3 FOXD4 FRK FRMD7 FRY FSCB FUT3 FYB1 FZD9 GABBR2 GABRG1 GALC GALNT11 GAPVD1 GAS2L1 GAS6 GATAD2A GFI1 GGPS1 GK5 GLDC GLI3 GLIS3 GLOD5 GMEB1 GMPR2 GNAQ GNAS GNGT1 GNMT GOLPH3L GOSR1 GOT1 GPBAR1 GPR149 GRB7 GREB1 GRIA2 GRID1 GRIK3 GRIN3B GRK4 GSDMD GSE1 GTF2A1 GTF3C5 GTSE1 GXYLT1 H3-3A H3C2 H6PD HABP4 HAUS2 HBG1 HCAR2 HCAR3 HCN1 HDAC4 HDGFL2 HERC1 HERC2 HHATL HINFP HIP1R HK2 HKDC1 HMGB2 HMGN5 HMMR HNF1B HNRNPCL1 HNRNPUL1 HOXB6 HOXB9 HRC HS3ST3A1 HS3ST4 HSD11B1L HSPA14 HTRA4 HTT HYDIN HYKK ICAM5 ICE2 IDUA IFT80 IGBP1 IGFALS IL15RA IL1A IL1RAP ING3 INTS10 INTS4 INTS8 IPO8 IQGAP1 IQUB IRAK1 IRF9 ITGA7 ITGAD ITGAV ITIH6 ITPA ITSN1 IVL IWS1 JAK2 JAKMIP1 JMJD1C JPH4 KANK3 KAT6B KBTBD4 KCNAB2 KCNB1 KCND2 KCNE5 KCNH3 KCNH6 KCNJ12 KCNJ16 KCNJ9 KCNK12 KCNK16 KCNN2 KCNN3 KCNS1 KHDC4 KHDRBS1 KIAA1614 KIF1B KIF21A KIF25 KIF4A KIR3DL1 KIT KLB KLHDC4 KLHL23 KLHL4 KLHL42 KLRC1 KLRC2 KLRF1 KMO KMT2C KPTN KRABD1 KRT10 KRT24 KRT37 KRT39 KRT6B KRT8 KYAT1 L3MBTL3 LACTBL1 LAMB4 LAMC2 LAMC3 LANCL3 LAS1L LCE1D LDB3 LDHA LEPR LGALS8 LHCGR LINGO2 LIPE LIPT2 LMNA LMOD2 LPA LPGAT1 LRIT2 LRP1B LRP4 LRRC37A3 LRRC4B LRRC4C LRRC7 LRRC70 LSM12 LTBP2 LYZL2 LZTR1 MACROD1 MADCAM1 MAGI3 MAN2A2 MANEA MAP1S MAP2K3 MAP9 MAPRE1 MARF1 MAST3 MAT1A MATR3 MAU2 MAX MCAM MCC MDK MDN1 MECOM MED12 MED12L MED15 MED18 MED8 MED9 MEFV MESP1 MEST METTL5 MFN1 MGAM MGAT5 MGME1 MGST3 MICAL2 MICAL3 MIP MKI67 MKNK1 MMP21 MMP24 MN1 MON2 MPHOSPH9 MPP4 MRC2 MRGPRD MRGPRX3 MRPS24 MRPS25 MRTFB MSS51 MT1M MTMR14 MTO1 MTSS1 MUCL3 MYBL2 MYBPC1 MYO15A MYO1A MYO1E MYO1F MYO3A MYO9B MYSM1 NAB2 NABP1 NAGS NANOGNB NCAM1 NCOR1 NDST4 NDUFAF1 NDUFS8 NEB NEDD4 NEFH NEFM NEK4 NEURL1 NEXN NF1 NFATC2 NIPSNAP3B NIT2 NLE1 NMNAT1 NOC2L NOP2 NOTCH1 NOTCH2 NOTCH3 NOX5 NPEPPS NPHP3 NPIPB3 NR2C2 NR4A1 NRAP NSD3 NSUN2 NUCLEOLIN NUP210 NXPE1 NXPE4 OAS1 OBP2B OBSCN OCSTAMP ODAD2 OLFML2A OTOG OTOP1 OTUD7A OVGP1 P2RY4 P3H1 PABPC1 PACSIN3 PADI4 PAGR1 PAK2 PANK3 PANK4 PAPSS2 PARP15 PARVA PBX2 PCDH15 PCDH20 PCDH8 PCDHA12 PCDHA8 PCDHB10 PCDHB12 PCDHB13 PCDHB16 PCDHGA7 PCMTD1 PCSK5 PCSK7 PDCD11 PDE11A PDE4DIP PDE6C PDGFRA PDIA3 PDLIM3 PELP1 PFN4 PHAX PHF20L1 PHLDA1 PHLDB3 PIGR PIK3C2A PIK3CA PIK3R1 PKNOX2 PLA1A PLCB1 PLEC PLIN4 PLXNA1 PLXNB1 PLXNC1 POLK POLR2A POLR2M POLR3B POLRMT POM121 POMZP3 POU2F1 POU2F2 POU4F1 PPFIA4 PPIAL4G PPL PPM1D PPP1R15A PPP1R18 PPP2R2A PRAM1 PRB2 PRB4 PRDM9 PREP PRG4 PRKRA PRLR PRPF40A PRR14L PRR7 PRRC2B PRSS1 PRSS3 PRX PSD PSG11 PSMC4 PSMD13 PSME2 PSPH PSTPIP1 PTBP3 PTCH2 PTEN PTMA PTOV1 PTPN3 PTPRD PTPRF PTPRS PUM3 QRICH2 RABGAP1 RABL2A RAD21 RALA RALBP1 RALGAPB RALGDS RALGPS1 RANBP6 RAPGEF6 RAVER1 RBFOX3 RBM11 RBM14 RBM27 RBM33 RBMXL1 RBMXL2 RBMXL3 RBPJL RC3H1 REEP5 RELN REXO1 RFX4 RFX7 RGMA RGPD5 RGR RHBDD3 RHBDL1 RHPN2 RIF1 RIMS2 RIN2 RIT2 RMI2 RNF128 RNF145 ROBO2 ROPN1 RPA2 RPA4 RPGR RPLP0 RPS15A RPS6KA6 RPTN RRAGC RRBP1 RRP9 RTL1 RYK S1PR1 SALL4 SASH3 SATL1 SBDS SCARA3 SCARF2 SCNN1B SCYL2 SDHA SEC14L3 SEC16B SEC31A SEC63 SELENOI SERPINA3 SETBP1 SETD1B SETD5 SFMBT1 SFT2D3 SFTPA1 SGK2 SGMS2 SH3BP5 SH3GL3 SHANK3 SHISA9 SHKBP1 SIRPA SIRPB1 SIX5 SKA3 SKOR1 SLFN12L SLTM SMARCA1 SMARCA2 SMARCB1 SMG5 SMG9 SMPD3 SMR3B SNED1 SNRPG SNTG2 SON SORBS2 SOX8 SOX9 SPATA21 SPATA22 SPDYE1 SPEN SPTBN4 SPTBN5 SRA1 SRCAP SREK1IP1 SRPRA SRRM5 SS18L1 SSC5D SSR3 ST6GAL2 ST6GALNAC6 STAG3 STARD13 STAU2 STK32B STX2 STXBP1 SUN1 SUN5 SUSD2 SVEP1 SVIL SYNE2 SYNGR2 SYTL2 TAAR2 TADA2B TAF1 TAF1C TAF9B TAX1BP1 TBL2 TBX3 TBXA2R TCF20 TCF25 TCF4 TCHH TCIRG1 TDG TEKT4 TEP1 TEX13A TEX14 TFAP2E TGS1 THAP11 TIAM1 TIE1 TIPE1 TIPIN TIPRL TLK2 TLL2 TMLHE TMTC1 TMX3 TNFAIP3 TNN TNRC6B TNS1 TNS2 TNS4 TNXB TOE1 TOP2B TP53 TPO TPRX1 TPSD1 TPT1 TPTE2 TRAK2 TRANK1 TRAPPC11 TRHDE TRIOBP TRMT44 TRO TRPC5 TRPM1 TRPM6 TRPM7 TRRAP TSC2 TSHZ1 TSKU TSPAN33 TSSK1B TTBK1 TTLL8 TUBA1B TUBA3E TXNDC2 UBA3 UBE3A UBN1 UBR2 UBR5 UBTF UGDH UGT2B17 UGT3A1 ULBP2 UNC119B UNC79 UNC80 UPF3A USH1G USH2A UTP20 UXT VAX1 VEGFB VEZF1 VIM VNN1 VPS13D VPS16 VPS9D1 VSX2 VWA5A VWA5B1 WDFY4 WDR35 WDR86 WFS1 WIPF1 WNK2 WNT11 XPO5 YIF1B YY1 ZC2HC1B ZC3H12C ZCCHC12 ZCCHC4 ZDBF2 ZDHHC11 ZDHHC2 ZDHHC9 ZFP14 ZFP2 ZFP28 ZFP3 ZFP30 ZFP69B ZFPM1 ZFTRAF1 ZFYVE28 ZIK1 ZKSCAN2 ZMIZ2 ZMYM3 ZSCAN18 ZSCAN25 ZSCAN30 ZSCAN5B ZSWIM4 ZSWIM5 ZW10

Column: NIHMS77609-supplement-Supplementary_Table_S4.xlsx-Targeted_panel-Symbol
Caption: laminin (Figure 3G). When sequenced at high depth using a custom designed targeted panel (**Supplementary Table S4**)
Genes (425): A2M ABCB7 ABCC1 ABCC8 ACACA ACVR1 ADAM21 ADAM29 ADAMTS19 ADAMTS9 ADCY8 ADGRG4 AFAP1L2 AHNAK AHNAK2 ALDH9A1 ALS2CL ANK1 APBB1 ARHGEF3 ARHGEF7 ARID1A ARID1B ASH1L ASXL1 ATF2 ATM ATR ATRX AURKA AURKB BACH1 BAZ1B BCOR BCORL1 BMPR2 BPTF BRAF BRCA1 BRCA2 BRD10 BRD2 BRD4 BRWD1 C6 CARM1 CBX1 CBX2 CBX3 CBX4 CBX5 CDH8 CDK12 CDK4 CDKN1C CDKN2A CHD1 CHD1L CHD2 CHD3 CHD4 CHD5 CHD6 CHD7 CHD8 CHD9 CHEK1 CHUK CIC CITED1 CKB CPAMD8 CPXM1 CREBZF CRYBG2 CXCR1 CYP4F2 DAXX DDI1 DEPDC5 DICER1 DLK1 DMD DNAH10 DNAH14 DNAH17 DNAH5 DNMT3A DNMT3B DNMT3L DOCK5 DOP1A DOP1B DOT1L DROSHA DYNC2H1 DYSF EED EEF1A1 EGF EGFR EHMT1 EHMT2 EIF4G1 ELMO3 EP300 EPC2 ERBB2 ERBB3 ERBB4 EYA1 EYA2 EYA3 EYA4 EYS EZH1 EZH2 FAM185A FAM186A FER1L5 FGD5 FGFR1 FGFR2 FGFR3 FGFR4 FLG FLNA FRG1 GNL3L GREB1 GTF3C2 H1-1 H1-2 H1-3 H1-4 H1-5 H1-6 H2AC1 H2AC11 H2AC13 H2AC14 H2AC15 H2AC16 H2AC17 H2AC18 H2AC19 H2AC20 H2AC21 H2AC4 H2AC6 H2AC7 H2AC8 H2BC1 H2BC11 H2BC12 H2BC13 H2BC14 H2BC15 H2BC17 H2BC3 H2BC5 H2BC9 H3-3A H3C1 H3C10 H3C11 H3C12 H3C2 H3C3 H3C4 H3C6 H3C7 H3C8 H4C1 H4C11 H4C12 H4C13 H4C2 H4C3 H4C4 H4C5 H4C6 H4C7 H4C8 H4C9 HASPIN HAT1 HCN1 HDAC1 HDAC10 HDAC11 HDAC2 HDAC3 HDAC4 HDAC5 HDAC6 HDAC7 HDAC8 HDAC9 IDH1 IDH2 IFIT3 IGF1R IGF2R IL4R INCENP ING1 ING2 ING3 ING4 ING5 INPP5D ITPR1 JAK2 JMJD1C JMJD6 KALRN KAT2B KAT6B KAT7 KAT8 KCND1 KDM1A KDM1B KDM2A KDM2B KDM3A KDM3B KDM4A KDM4B KDM4C KDM4D KDM5A KDM5B KDM5C KDM5D KDM6A KDM6B KDM7A KDR KIAA0319L KIAA1210 KIAA1549 KIF1A KIT KMT2A KMT2C KMT2E KMT5A KMT5B KMT5C KRAS KRTAP4-9 L3MBTL1 L3MBTL2 LAMA1 LILRB1 LRP1 LRP1B LRRK1 LYST MAGEL2 MAML3 MAP4K4 MDC1 MET MKI67 MMP10 MPHOSPH8 MST1 MTOR MYBPC3 MYC MYCN MYH2 MYH8 MYO15A MYO16 NBEAL2 NBN NCOA1 NCOA3 NF1 NFXL1 NOTCH1 NRAS NSD1 NSD2 NTRK1 NTRK2 NTRK3 PARP10 PC PCDH1 PDE4DIP PDGFRA PDGFRB PGK1 PHF20 PHF21A PIK3C2B PIK3C2G PIK3CA PIK3CD PIK3R1 PIK3R3 PKHD1 PLOD2 PLXNB1 PPFIBP2 PPIL2 PPM1D PPP4R1 PRDM2 PRDM9 PREX2 PRKCA PRKCB PRKCD PRMT1 PRMT5 PRMT6 PRSS3 PSG6 PTEN PTPN11 PTPN23 PTPRT PXDN PYGO1 QRICH2 RACK1 RAD54B RAG2 RB1 RET RINT1 RLIM RNF20 RORC RUSC1 RXFP2 RYR3 SCAF1 SCN5A SCN7A SETD1A SETD1B SETD2 SETD3 SETD5 SETD7 SETDB1 SETDB2 SFN SH3PXD2A SH3RF1 SHANK3 SIGLEC7 SIRT1 SIRT2 SIRT3 SIRT6 SIRT7 SLC35C1 SLC4A5 SLC6A2 SLCO4A1 SLFN12L SLFN13 SMARCA1 SMARCA2 SMARCA4 SMARCA5 SMARCAD1 SMARCAL1 SMARCB1 SMARCC1 SMARCC2 SMARCD1 SMARCD2 SMARCD3 SMARCE1 SMYD2 SMYD3 SOX10 SRC STAB2 STK10 STK4 STMN4 SUV39H1 SUV39H2 SVEP1 SYT10 TAF3 TDG TDRD3 TDRD7 TG TGFBR2 TLR4 TLR7 TMEM131 TMPRSS15 TP53 TP53BP1 TTF1 TTLL6 TUT4 TYRO3 UBR2 UBR5 UHRF1 UNC13D UROC1 VRK1 WDFY4 WDR5 WDR7 WNK3 ZMYM3 ZNF236 ZNF541 ZNRF3

Column: NIHMS77609-supplement-Supplementary_Table_S4.xlsx-HSJD-DIPG-007_NS-Ensembl; NIHMS77609-supplement-Supplementary_Table_S4.xlsx-HSJD-DIPG-007_Lam-Ensembl
Caption: laminin (Figure 3G). When sequenced at high depth using a custom designed targeted panel (**Supplementary Table S4**)
Genes (13): ACVR1 AHNAK2 ARHGEF3 BMPR2 CIC ERBB2 H3-3A KAT8 KMT5B PDE4DIP PIK3CA PPM1D SFN

Column: NIHMS77609-supplement-Supplementary_Table_S4.xlsx-HSJD-DIPG-007_NS-Symbol; NIHMS77609-supplement-Supplementary_Table_S4.xlsx-HSJD-DIPG-007_Lam-Symbol
Caption: laminin (Figure 3G). When sequenced at high depth using a custom designed targeted panel (**Supplementary Table S4**)
Genes (14): ACVR1 AHNAK2 ARHGEF3 BMPR2 CIC ERBB2 H2AC8 H3-3A KAT8 KMT5B PDE4DIP PIK3CA PPM1D SFN

Column: NIHMS77609-supplement-Supplementary_Table_S4.xlsx-SU-DIPG-VI_NS-Ensembl; NIHMS77609-supplement-Supplementary_Table_S4.xlsx-SU-DIPG-VI_NS-Symbol; NIHMS77609-supplement-Supplementary_Table_S4.xlsx-SU-DIPG-VI_Lam-Ensembl; NIHMS77609-supplement-Supplementary_Table_S4.xlsx-SU-DIPG-VI_Lam-Symbol
Caption: laminin (Figure 3G). When sequenced at high depth using a custom designed targeted panel (**Supplementary Table S4**)
Genes (51): ADCY8 ADGRB1 ATR BCORL1 BTN2A1 C6 CD33 CHD3 CHD4 CHD5 CTTN DEPDC5 DLK2 DNAH10 ENKD1 FLNC FOXP4 GIGYF2 H2BW1 H3-3A KCND3 KDM4B KDM6B KDR KMT2C MYH1 NBEAL2 NF1 NOTCH2 NTRK1 PDE4DIP PGK2 PHF21A PKHD1 POLRMT PRSS1 PRSS3 PSG5 PTPRT RANGAP1 RRAGD SCN9A SETD1B SH2D3A SIRT6 SMARCB1 SMARCC2 TNNT3 TOP1MT TP53 UBTF

Column: NIHMS77609-supplement-Supplementary_Table_S4.xlsx-QCTB-R059_NS-Ensembl; NIHMS77609-supplement-Supplementary_Table_S4.xlsx-QCTB-R059_NS-Symbol; NIHMS77609-supplement-Supplementary_Table_S4.xlsx-QCTB-R059_Lam-Ensembl; NIHMS77609-supplement-Supplementary_Table_S4.xlsx-QCTB-R059_Lam-Symbol
Caption: laminin (Figure 3G). When sequenced at high depth using a custom designed targeted panel (**Supplementary Table S4**)
Genes (25): ATR BRCA2 CHD4 CHD6 CHD9 CPAMD8 CYP4F2 EGF H3-3A KDM4C KDM7A KRTAP4-9 LRP1B MYO15A NBEAL2 PIK3CA SETD2 SIRT6 SLFN12L SMARCAD1 TDG TDRD7 TLR7 TP53 TYRO3
